Paper: PMC9756505
Source: Rummagene, which extracts columns of genes from supplementary tables. Genes are given as human symbols even where the study used another organism, and not in the table's order.

Column: 12967_2022_3814_MOESM1_ESM.pdf-0-Unnamed_0
Caption: Dehydrogenase (GAPDH) expression. The primer sequences used in qPCR are summarized in Additional file **1**  Additional file 1: Additional Table 1: The sequence of primers used in qPCR. Additional Figure 1: KEGG enrichment analysis of m6A-tagged transcripts and the relative expression of m6A-related genes during DPSC mineralization. Additional Figure 2: H&E staining of the composites of β-TCP/HA scaffolds and DPSCs. Additional Figure 3: Volcano plots of differentially expressed genes in OM-DPSCs after METTL3 inhibition. Additional Figure 4: Immunofluorescence staining of METTL3 and NOG in DPSCs. Additional Figure 5: Immunofluorescence staining of p-Smad3 and Smad in the composites of β-TCP/HA scaffolds with METTL3-interfering DPSCs
Genes (8): RUNX2 METTL3 NOG LPL WTAP METTL14 PPARA DSPP
